Paper: PMC9608886
Gene lists read by software from the paper's tables and supplementary files (Rummagene). Names were converted to human gene symbols, whatever the organism studied; row order is not kept.

Column: 12891_2022_Article_5885.nxml--Pathological_diagnosis
Caption: The cases classified as Type I included 1**2**  Details of diagnosis and primary replacement in 31 patientsOSGCTCSDFMFHMPNST
Genes (5): QPCT MID1 FOXP1 CFD CS
